Paper: PMC7651849
Gene lists read by software from the paper's tables and supplementary files (Rummagene). Names were converted to human gene symbols, whatever the organism studied; row order is not kept.

Column: TACS_24_1764385.nxml--Gene_Symbol
Caption: mRNAs significantly increased by hCG treatment and 1 mRNA significantly decreased by hCG treatment (**Table 2**)  Gonadotropin and celecoxib regulated genes in monkey granulosa cellsHIST1H2BLAPCDD1PTGESADAMTS9FCGR2ADHRS9ENPP1OLFM4CRYABRUNX2MOCOSPRLRANKRD22EREGNNMTGPC4SHC4ABCA9AP1S2FSTL3LGALS3TNFAIP6GXYLT2FAM129BHSD11B1DIRAS3MAP3K13VNN1SLC16A10GFPT2CACNA1ECOBLL1
Genes (32): ABCA9 ADAMTS9 ANKRD22 AP1S2 APCDD1 CACNA1E COBLL1 CRYAB DHRS9 DIRAS3 ENPP1 EREG FCGR2A FSTL3 GFPT2 GPC4 GXYLT2 H2BC13 HSD11B1 LGALS3 MAP3K13 MOCOS NIBAN2 NNMT OLFM4 PRLR PTGES RUNX2 SHC4 SLC16A10 TNFAIP6 VNN1
